Paper: PMC10212619
Source: Rummagene, which extracts columns of genes from supplementary tables. Genes are given as human symbols even where the study used another organism, and not in the table's order.

Column: fbioe-11-1189726.nxml--Genes
Caption: GAPDH reference gene. CLCwork and Oligo7 software were used to design the primer sequences (**Table 1**)  The primer sequence of HepG2 genesAFPVEGFCaspase 3GOLM1TP53GAPDH
Genes (5): AFP GAPDH GOLM1 VEGFA TP53
